Source: Rummagene, which extracts columns of genes from supplementary tables. Genes are given as human symbols even where the study used another organism, and not in the table's order.

Genes (7): FUT4 CCR3 ENPP3 CD19 PTPRC NCAM1 CD14
Column: 12967_2020_Article_2207.nxml--Antigen
Caption: spillover from one channel into the other. For compensation purposes, One Comp E beads (**1**)  Summary of antibodies/fluorochromes used in this studyCD3CD14CD15CD16CD19CD42bCD45CD56CD193CD203c

Paper: PMC6966880
